Gene lists read by software from the paper's tables and supplementary files (Rummagene). Names were converted to human gene symbols, whatever the organism studied; row order is not kept.

Genes (5): BGLAP HYCC1 HMBS GC FBN2
Column: fsurg-08-802143.nxml--Unnamed_4
Caption: 2a. Based on the Newcastle–Ottawa Scale, all studies received a quality score of 6–9 (**Table 1**)  Characteristics of included studiesHCCUPSCRCGCPCaOCCCABC

Paper: PMC8918560
